Paper: PMC3228917
Gene lists read by software from the paper's tables and supplementary files (Rummagene). Names were converted to human gene symbols, whatever the organism studied; row order is not kept.

Column: main.nxml--Gene
Caption: values to be established to generate a reliable list of 65 PROK1 regulated genes (**Table 2**)  Differential Gene Expression of 65 Genes after PROK1 Treatment of Term Myometrial ExplantsADAMDEC1AMPD3BDKRB1C15orf48C8orf4CCL20CCL3CCL3L1CCL3L3CCL4L1CCL4L2CCL8CCR7CD82CSF3CX3CL1CXCL1CXCL2CXCL5CXCL6CYP27B1ELL2FBP1FCGR2AG0S2HCKIL1BIL1RNIL24IL32IL7RIRAK2LILRB4LTBMEOX1MMEMMP9MT1HMUCL1NAMPTNFKB2NFKBIZNRCAMOLR1OSMPDE4BPPLPSME2RCSD1RND1SELESEMA4ASERPINB2SERPINB7SLC11A2SLC39A14SOCS1SRGNTNFAIP8TNFRSF6BTNIP1UBDVCAM1WNT5AZC3H12A
Genes (65): ADAMDEC1, AMPD3, BDKRB1, CCL20, CCL3, CCL3L1, CCL3L3, CCL4L1, CCL4L2, CCL8, CCR7, CD82, COXFA4L3, CSF3, CX3CL1, CXCL1, CXCL2, CXCL5, CXCL6, CYP27B1, ELL2, FBP1, FCGR2A, G0S2, HCK, IL1B, IL1RN, IL24, IL32, IL7R, IRAK2, LILRB4, LTB, MEOX1, MME, MMP9, MT1H, MUCL1, NAMPT, NFKB2, NFKBIZ, NRCAM, OLR1, OSM, PDE4B, PPL, PSME2, RCSD1, RND1, SELE, SEMA4A, SERPINB2, SERPINB7, SLC11A2, SLC39A14, SOCS1, SRGN, TCIM, TNFAIP8, TNFRSF6B, TNIP1, UBD, VCAM1, WNT5A, ZC3H12A
